Paper: PMC9767966
Source: Rummagene, which extracts columns of genes from supplementary tables. Genes are given as human symbols even where the study used another organism, and not in the table's order.

Column: fnut-09-1068877.nxml--Unnamed_0
Caption: STRING database. The edges with a combined score larger than 0.90 are listed in **Table 1**  The line information in protein-protein interaction network (PPI)MMP1EIF4EPIK3R1INSRPTPN1SRCCASP3HPGDSXIAPGSTZ1GSTT2BRAF1
Genes (12): AKT1, BIRC7, CASP3, EPHA2, GLO1, HGF, INSR, MMP1, MMP9, PIK3R1, PTK2, PTPN1

Column: fnut-09-1068877.nxml--Unnamed_1
Genes (11): CASP3, GSK3B, HAGH, IL2, MMP9, PIK3R1, PTK2, PTPN1, RAF1, SRC, XIAP

Column: fnut-09-1068877.nxml--Unnamed_5
Genes (15): AKT1, CASP1, CASP3, EPHA2, FGG, GSR, GSTM1, GSTP1, GSTT2B, GSTZ1, HGF, IL2, PAPSS1, PIK3R1, RAF1

Column: fnut-09-1068877.nxml--Unnamed_6
Genes (12): CASP3, EIF4E, GSTT2B, GSTZ1, HPGDS, INSR, MMP1, PIK3R1, PTPN1, RAF1, SRC, XIAP

Column: Table_1.docx-0-Targets
Caption: and Autodock Vina software. Based on the node degree analyzed by the PPI network (**Supplementary Table S1**)  Click here for additional data file
Genes (9): AKT1, CASP3, GSK3B, GSR, GSTP1, HPGDS, MMP9, PTK2, SRC

Column: Table_1.docx-0-Targets_1
Caption: and Autodock Vina software. Based on the node degree analyzed by the PPI network (**Supplementary Table S1**)  Click here for additional data file
Genes (9): AKR1B1, G6PD, GSTM1, HGF, IL2, PIK3R1, PTPN1, RAF1, XIAP
